Source: Rummagene, which extracts columns of genes from supplementary tables. Genes are given as human symbols even where the study used another organism, and not in the table's order.

Genes (1659): AARS2, ABCA1, ABCA9, ABCB5, ABCC4, ABCC5, ABCD4, ABCG1, ABHD6, ABI3, ABRACL, ACAP1, ACE, ACKR1, ACOT4, ACP2, ACP5, ACSF2, ACSL5, ACVR1B, ACVRL1, ADA, ADAM10, ADAM17, ADAM28, ADAM8, ADAMDEC1, ADAP2, ADCY3, ADCY4, ADD2, ADGRA2, ADGRE2, ADGRF5, ADGRG1, ADGRG6, ADGRL4, ADM, ADORA2B, ADORA3, ADPGK, ADRA2A, ADTRP, AFAP1L1, AFF1, AGAP3, AGRN, AGTRAP, AHNAK2, AIF1, AIFM3, AKNA, AKR1A1, AKR1B1, ALDH1A2, ALDH3B1, ALOX15B, ALOX5, ALOX5AP, ALPL, AMPD3, AMPH, ANGPT2, ANGPTL4, ANK3, ANKRD12, ANKRD22, ANKRD28, ANKRD29, ANKRD36B, ANKRD55, ANLN, ANO2, ANP32A, ANPEP, ANXA2R, AOAH, AP1B1, AP1G2, AP2S1, AP5Z1, APBB1IP, APCDD1L, APOBEC3B, APOBEC3C, APOBEC3G, APOC1, APOC2, APOE, APOL1, APOL6, AQP9, ARAP1, ARAP2, ARAP3, ARF3, ARHGAP15, ARHGAP18, ARHGAP22, ARHGAP25, ARHGAP27, ARHGAP30, ARHGAP31, ARHGAP4, ARHGAP45, ARHGAP8, ARHGAP9, ARHGDIB, ARHGEF15, ARHGEF3, ARID1B, ARID5B, ARL11, ARL15, ARL4A, ARL4C, ARPC1B, ARRB1, ARRB2, ASAP1, ASPM, ASTE1, ASXL2, ATF6B, ATG16L2, ATOX1, ATP5F1E, ATP5MF, ATP6V0B, ATP6V1B2, ATP6V1F, ATP8B1, ATXN7L1, AURKA, AURKB, B3GNT7, B4GALT1, BAK1, BATF, BATF3, BCAT1, BCL11A, BCL2A1, BCL2L11, BCL3, BCOR, BHLHE22, BICRA, BID, BIN2, BIRC5, BLNK, BLOC1S1, BLOC1S3, BLOC1S5, BMP2K, BMP4, BMP6, BMX, BNIP3L, BOLA2, BOLA2B, BST2, BTG1, BTK, BTN3A1, BTN3A3, BUB1, BUB1B, C1GALT1, C1QA, C1QB, C1QC, C1R, C1S, C2, C3, C3AR1, C3orf62, C4A, C5AR1, C6orf141, C7, CA12, CABLES2, CADM1, CALCRL, CALHM6, CAMK2D, CAMKK2, CAPG, CAPZA1, CAPZB, CARD10, CARD14, CARD16, CARD6, CARD8, CARD9, CARHSP1, CASP1, CASP10, CASP2, CASP4, CBL, CCDC80, CCDC88C, CCL13, CCL14, CCL15, CCL16, CCL18, CCL19, CCL2, CCL20, CCL21, CCL23, CCL3L1, CCL3L3, CCL4, CCL5, CCL7, CCL8, CCM2L, CCNA2, CCNB1, CCNB2, CCR1, CCR2, CCR5, CCR7, CCRL2, CD14, CD163, CD163L1, CD180, CD2, CD209, CD22, CD247, CD28, CD300A, CD300C, CD300LF, CD33, CD36, CD37, CD3D, CD3E, CD4, CD48, CD52, CD53, CD59, CD6, CD72, CD74, CD79A, CD80, CD83, CD84, CD86, CD93, CDC20, CDC25B, CDC7, CDCA4, CDCA7, CDH5, CDK1, CDK17, CDKN3, CEBPA, CELF2, CELSR1, CEMIP, CEMIP2, CENPA, CENPF, CENPK, CENPM, CENPU, CENPW, CEP350, CEP55, CFB, CFH, CFHR2, CFI, CFLAR, CGREF1, CHD9, CHEK2, CHI3L1, CHI3L2, CHIT1, CHKA, CHST11, CHST15, CHST2, CIAO2A, CIDEB, CIITA, CIMAP1B, CISD1, CIT, CKLF, CKS2, CLCN5, CLDN20, CLDN23, CLEC11A, CLEC14A, CLEC1A, CLEC2B, CLEC4A, CLEC5A, CLEC7A, CLIC5, CLIC6, CLN3, CLN8, CLSTN2, CLTA, CMC1, CMIP, CMTM3, CMTM7, CNDP2, CNOT9, CNPY2, CNPY3, COL1A1, COL3A1, COL5A1, COL6A3, COLEC12, COLGALT1, COMMD9, CORO1A, CORO2A, CORO7, COTL1, COX4I1, CP, CPLX1, CPM, CPNE5, CPSF6, CPT1C, CPVL, CPXM1, CR1, CRTAC1, CRTAM, CRYBB1, CSF1, CSF1R, CSF2RA, CSF2RB, CSK, CSNK1G1, CSRNP3, CSRP3, CSTA, CSTB, CTNNB1, CTNND1, CTNS, CTSA, CTSB, CTSC, CTSD, CTSH, CTSK, CTSL, CTSS, CTSV, CTSZ, CX3CR1, CXADR, CXCL1, CXCL12, CXCL13, CXCL14, CXCL16, CXCL2, CXCL3, CXCL8, CXCR4, CYB561D2, CYBA, CYBB, CYLC1, CYP1B1, CYP27A1, CYRIB, CYTH1, CYTH4, CYTIP, CYYR1, DAB2, DALRD3, DAPK1, DAPP1, DBI, DCAF7, DCP2, DDX11, DDX39A, DDX60L, DEF6, DENND1A, DENND1C, DENND2D, DENND4A, DENND4B, DEPTOR, DERL3, DEXI, DGKZ, DHRS13, DHRS3, DHRS9, DIAPH1, DICER1, DIPK1B, DISC1, DLG4, DLL1, DMXL2, DNAAF11, DNAJC16, DNAJC5B, DNASE1L3, DNMBP, DNPH1, DOCK2, DOCK8, DOK1, DOK2, DOK3, DPAGT1, DPEP2, DPP4, DRAM1, DRAM2, DSC2, DSP, DTL, DTX3L, DTYMK, DUSP10, DUSP23, DYNLT5, EAF2, EBF1, EBF3, EBPL, ECM1, ECSCR, EDEM2, EDN1, EEF1D, EFHD2, EFNA1, EGFL6, EGFL7, EHD4, EIF4A1, EIF4EBP1, ELF4, ELMO1, ELOA, ELOF1, ELOVL7, EMB, EMCN, EMILIN2, ENC1, ENTPD1, EOMES, EPAS1, EPB41L3, EPB41L4A, EPHB4, EPSTI1, ERAP1, ERF, ERG, ERO1A, ERP27, ESPL1, ETHE1, ETS1, ETV5, EVI2A, EVI2B, EVL, F11R, F13A1, F8, FABP5, FAM110D, FAM111A, FAM124B, FAM133B, FAM13A, FAM167B, FAM20A, FAM20B, FAM20C, FAM234B, FAM43A, FAM53B, FAM78A, FAM89A, FANCI, FAP, FAR2, FBP1, FCER1G, FCGBP, FCGR1A, FCGR2A, FCGR2B, FCGR2C, FCGR3A, FCGR3B, FCGRT, FCMR, FCRL5, FEN1, FERMT3, FES, FGD2, FGD3, FGD5, FGFR1OP2, FGR, FKBP11, FKBP15, FLI1, FLOT1, FLRT2, FLT4, FLVCR2, FMNL1, FMNL2, FOLR2, FOXRED2, FPR1, FPR3, FRMD4A, FRMD4B, FSCN1, FTH1, FTL, FUCA1, FXYD2, FXYD5, FXYD6, FYB1, G0S2, GAB3, GALE, GALM, GALNS, GALNT10, GALNT6, GAS2L3, GATA3, GBA1, GBGT1, GBP5, GCHFR, GCKR, GCNT1, GCNT7, GGA2, GGA3, GGT1, GGT5, GGTLC3, GIGYF1, GIMAP1, GIMAP2, GIMAP4, GIMAP5, GIMAP6, GIMAP7, GIMAP8, GINS3, GIT1, GIT2, GK, GK3, GLA, GLI3, GLIS3, GLRX, GM2A, GMFG, GMIP, GNA14, GNA15, GNGT2, GNPDA1, GNPTG, GNS, GOLGA6L4, GOLM1, GON4L, GPIHBP1, GPNMB, GPR137B, GPR146, GPR153, GPR171, GPR18, GPR183, GPR34, GPR65, GPR68, GPR84, GPRC5B, GPRIN3, GPSM3, GPX1, GRAP, GRB10, GRB2, GRIN2D, GRK3, GRN, GSK3B, GSTK1, GTF3A, GTSE1, GZMA, GZMB, GZMH, GZMK, H2AC25, HACE1, HAVCR2, HCK, HCLS1, HCST, HDC, HECTD3, HELLS, HEXB, HHAT, HHEX, HIGD1B, HIGD2A, HILPDA, HK2, HK3, HLA-B, HLA-C, HLA-DMA, HLA-DMB, HLA-DOA, HLA-DOB, HLA-DPA1, HLA-DPB1, HLA-DQA1, HLA-DQB1, HLA-DRA, HLA-DRB1, HLA-DRB3, HLA-DRB4, HLA-E, HLA-F, HLA-G, HLX, HM13, HMGA1, HMGB3, HMMR, HMOX1, HNMT, HNRNPH2, HOMER3, HOPX, HOXD1, HP, HPR, HPSE, HRH1, HS3ST2, HS6ST1, HSD17B14, HSD3B7, HSPA6, HSPBAP1, HTR2B, HTRA4, ICAM1, ICAM2, IDH1, IER3, IFI16, IFI27, IFI27L2, IFI30, IFI44, IFIT3, IFITM1, IFNAR2, IFNGR2, IFNLR1, IGF2BP2, IGF2BP3, IGF2R, IGFBP4, IGL, IGSF21, IGSF6, IKBIP, IKBKE, IKZF1, IL10RA, IL10RB, IL15RA, IL16, IL18BP, IL1R1, IL1RN, IL27RA, IL2RB, IL2RG, IL32, IL4I1, IL4R, IL7, IL7R, IMPDH1, INPP5D, IQGAP2, IQGAP3, IRAG2, IRAK1, IRF1, IRF4, IRF5, IRF7, IRF8, ISCA2, ISG20, ITFG1, ITGA4, ITGAE, ITGAL, ITGAM, ITGAX, ITGB2, ITGB4, ITPKB, ITPR2, JAK3, JAM2, JAML, JCHAIN, JPT1, KANK3, KCNAB2, KCND3, KCNE3, KCNJ12, KCNJ15, KCNJ18, KCNJ5, KCNN4, KCNQ1, KCNT2, KCTD12, KDM2A, KDM5A, KDR, KIAA0319L, KIF14, KIF15, KIF18B, KIF20A, KLHL3, KLHL6, KLRB1, KLRG1, KLRK1, KMO, KNL1, KNTC1, KPTN, KRT14, KSR1, KYNU, LACTB, LAIR1, LAMA4, LAMTOR2, LAPTM5, LAT2, LAX1, LBP, LCK, LCP1, LCP2, LDB1, LDB2, LEP, LFNG, LGALS3, LGALS9, LGMN, LHFPL2, LHX6, LIF, LIFR, LILRA1, LILRA2, LILRA6, LILRB1, LILRB2, LILRB3, LILRB4, LILRB5, LIPA, LIPG, LMNB1, LMO2, LOC102724197, LOXL2, LPAR5, LPAR6, LPCAT4, LPGAT1, LPL, LPXN, LRATD2, LRCH1, LRCH4, LRP1, LRRC25, LRRC70, LRRC8C, LRRN3, LSM14A, LSP1, LST1, LTB, LTBR, LUC7L3, LUM, LXN, LY6E, LY6K, LY86, LY9, LY96, LYL1, LYN, LYST, LYZ, LZTS1, MACROH2A1, MAD1L1, MAF, MAFB, MAN1C1, MAN2B1, MANEAL, MAP2K2, MAP3K1, MAP3K11, MAP3K14, MAP3K5, MAP3K8, MAP4K1, MAPK13, MAPKAPK3, MAPRE2, MARCHF1, MARCKS, MARCO, MBD4, MCM4, MCOLN1, MCOLN2, MCRIP2, MCTP1, MCUB, MDK, MED25, MELK, MEN1, MEOX1, MET, METRNL, MFAP3, MFNG, MFSD1, MGAT1, MGAT4A, MGAT4B, MINK1, MITF, MKI67, MKNK1, MLKL, MLPH, MMP12, MMP14, MMP7, MMP9, MMRN1, MNDA, MOV10, MPEG1, MPP1, MPZL3, MRC1, MREG, MRPL17, MRPS21, MRTFB, MS4A1, MS4A14, MS4A4A, MS4A6A, MS4A7, MSR1, MT1F, MTERF4, MTFP1, MTHFR, MTMR14, MTSS1, MUC1, MVP, MXRA5, MYBBP1A, MYCBP2, MYCT1, MYD88, MYL6B, MYO1F, MYO1G, MYO5A, MYO5C, MYO7A, N4BP2L1, NABP1, NAGA, NAGK, NAGPA, NAIP, NAMPT, NANS, NAV1, NCAPG, NCF1, NCF2, NCF4, NCKAP1L, NCOR2, NDC80, NDUFA3, NDUFB9, NECAP2, NEK6, NETO2, NEURL1B, NEURL2, NFAM1, NFIB, NFKBIA, NFKBIE, NGFR, NICOL1, NID2, NIPAL3, NLN, NLRC4, NLRC5, NLRP3, NME1, NME1-NME2, NME2, NMI, NOD1, NOD2, NOL4L, NOP10, NOSTRIN, NOTCH4, NPC1, NPC2, NPDC1, NPL, NPM3, NR1H3, NR2F2, NRIP3, NRN1, NRP1, NRP2, NRROS, NSUN6, NTAN1, NTNG1, NUAK1, NUDT14, NUDT5, NUF2, NUMB, NUP210, NUP62, NUPR1, NUSAP1, OAS1, ODAD3, OGFR, OGFRL1, OLFM1, OLFML2B, OMG, OPN3, ORAI1, OSBPL11, OSBPL3, OSCAR, OSMR, OTULINL, P2RX4, P2RX5, P2RX7, P2RY13, P2RY8, P4HA3, PAFAH1B3, PAG1, PALD1, PALMD, PAN3, PAPSS2, PARP12, PARP14, PARP4, PARP9, PARVB, PARVG, PBK, PBRM1, PCBP2, PCCB, PCDH17, PCDH19, PCED1A, PCGF1, PCK2, PCLAF, PCOLCE, PCTP, PDE2A, PDGFB, PDGFRA, PDIA5, PDXK, PEDS1, PEDS1-UBE2V1, PFKFB4, PGA5, PGLS, PHKB, PHYKPL, PIEZO1, PIK3AP1, PIK3CD, PIK3CG, PIK3R5, PIK3R6, PILRA, PIM2, PIM3, PIWIL2, PKD2L1, PLA2G15, PLA2G2A, PLA2G7, PLAAT4, PLAC8, PLAC9, PLAT, PLAU, PLAUR, PLBD1, PLBD2, PLCB1, PLCB2, PLCG2, PLCXD1, PLCXD3, PLD1, PLD3, PLEK, PLEKHA7, PLEKHO2, PLOD3, PLTP, PLVAP, PLXDC1, PLXNC1, PLXND1, PMAIP1, PML, PMP22, PNKD, PNOC, PODXL, POLE2, POLM, POLR2E, POLR2L, POSTN, POU2AF1, POU2F2, PPARG, PPARGC1B, PPIF, PPP1CA, PPP1R10, PPP1R9B, PPP2R1B, PPP2R5C, PPP3CA, PPT1, PRAG1, PRCP, PRDM1, PRDX4, PRF1, PRKCB, PRKCD, PRKCH, PRKD2, PRKX, PRPF18, PRR11, PRR5, PRR5-ARHGAP8, PRR5L, PRRX1, PSAP, PSD4, PSEN1, PSMB10, PSMB7, PSMB8, PSMB9, PTAFR, PTBP3, PTGER1, PTGER4, PTGS1, PTGS2, PTK2B, PTK7, PTPN18, PTPN2, PTPN22, PTPN6, PTPN7, PTPRC, PTPRCAP, PTPRE, PTPRJ, PTPRN2, PTPRZ1, PTRHD1, PTTG1, PTTG2, PVRIG, PXN, PYCARD, QKI, QPRT, QSER1, RAB11FIP1, RAB13, RAB15, RAB20, RAB3IL1, RAB42, RAB5IF, RAC2, RAD51AP1, RAD51B, RALA, RALGAPA2, RALGDS, RAMP3, RAP2B, RARRES1, RASA2, RASA4, RASAL3, RASGEF1B, RASGRP1, RASGRP3, RASSF4, RBM39, RBM47, RCAN3, RCC1, RCC2, RCSD1, REEP4, RELB, RELT, RENBP, REV3L, RGS1, RGS10, RGS16, RGS19, RHBDF2, RHOG, RHOH, RHOJ, RIC8B, RILP, RIPK3, RNASE1, RNASE2, RNASE6, RNASET2, RNF125, RNF128, RNF13, RNF130, RNF135, RNF144B, RNF149, RNF213, RNF44, ROBO4, RP9, RPAP2, RPH3AL, RPL22L1, RPL29, RPL30, RPL36, RPL36A, RPL37, RPL38, RPLP0, RPN2, RPP25L, RPS19, RPS2, RPS26, RPS28, RPS6KA1, RPS9, RRAGC, RREB1, RRM2, RRN3, RTP4, RUFY1, RUMY2, RUNX1, RUNX2, RUNX3, S100A10, S100A11, S100A9, SAA1, SAMD9L, SAMSN1, SASH3, SAT2, SBNO2, SCAMP2, SCARB1, SCARF1, SCD, SCIN, SCML4, SCN1B, SDC1, SDCCAG8, SDSL, SEC14L1, SECTM1, SEL1L3, SELENON, SELENOP, SELP, SELPLG, SEMA3A, SEMA4B, SEMA4D, SEMA5A, SEMA6A, SEMA6B, SEPTIN6, SERPINA1, SERPINB9, SERPINE2, SETBP1, SFMBT2, SFRP2, SGK1, SGO2, SGPP1, SH2B3, SH2D1A, SH2D3C, SH3BGRL3, SH3BP2, SH3GLB1, SH3KBP1, SH3TC1, SHANK3, SHC2, SHCBP1, SHE, SHMT2, SIAE, SIGIRR, SIGLEC1, SIGLEC10, SIGLEC7, SIK2, SIRPA, SIRPB2, SLA, SLAMF6, SLAMF7, SLAMF8, SLC11A1, SLC11A2, SLC12A7, SLC12A8, SLC15A2, SLC15A3, SLC16A10, SLC16A3, SLC16A6, SLC18B1, SLC19A1, SLC1A1, SLC1A3, SLC1A5, SLC22A16, SLC23A2, SLC25A19, SLC25A45, SLC26A11, SLC27A1, SLC29A3, SLC2A14, SLC2A3, SLC2A5, SLC30A7, SLC31A1, SLC31A2, SLC35A2, SLC35F6, SLC35G2, SLC37A2, SLC38A10, SLC38A5, SLC38A7, SLC39A8, SLC43A3, SLC46A2, SLC50A1, SLC67A1, SLC6A6, SLC7A2, SLC7A7, SLC8B1, SLC9A9, SLCO2B1, SLCO3A1, SLF2, SLFN5, SLTM, SLX1A, SLX1B, SLX4IP, SMAGP, SMAP2, SMCR8, SMPDL3A, SMYD2, SNAI1, SNCA, SNED1, SNRNP35, SNX10, SNX20, SNX27, SNX9, SOAT1, SOCS3, SOD2, SOX4, SOX6, SP100, SP110, SP140, SP9, SPAG4, SPAG5, SPCS3, SPHK1, SPI1, SPNS1, SPNS2, SPOCD1, SPOCK2, SPON2, SPP1, SPPL3, SPTLC2, SQSTM1, SRGAP2, SRGN, SRPX, SRRM2, SRSF7, SSH2, SSR4, ST14, ST8SIA1, ST8SIA4, STAB1, STARD8, STAT1, STAT2, STAT5A, STEAP1, STEAP4, STIL, STK10, STRA6, STX4, STX7, STXBP2, STYXL1, SULF1, SULF2, SULT1A1, SULT1A2, SULT1A3, SULT1A4, SUSD1, SUSD6, SVEP1, SYK, SYN3, SYT15, SYT3, TACC3, TACR1, TAF10, TAF9B, TAGAP, TAL1, TAP1, TAPBP, TARBP1, TARP, TARS2, TBC1D2, TBC1D22A, TBC1D2B, TBCD, TBXAS1, TCF3, TCF4, TCF7, TCIRG1, TCN2, TEAD1, TECPR1, TENT2, TESC, TET3, TEX261, TFAP2A, TFEC, TFPI, TGFBI, TGFBR3, THBS2, THSD7A, THY1, TIAM1, TIE1, TIMELESS, TIMM13, TIMMDC1, TIMP1, TIMP2, TIPE1, TIPE2, TK1, TLL1, TLR1, TLR2, TLR5, TLR7, TLR8, TM2D2, TM4SF18, TM6SF1, TMBIM6, TMC6, TMC8, TMCC1, TMEM119, TMEM140, TMEM176A, TMEM176B, TMEM255B, TMEM37, TMEM44, TMEM51, TMEM86A, TMEM87B, TMF1, TMSB10, TMT1B, TMTC2, TNC, TNFAIP2, TNFAIP3, TNFRSF11A, TNFRSF14, TNFRSF17, TNFRSF1B, TNFRSF21, TNFSF10, TNFSF12, TNFSF12-TNFSF13, TNFSF13, TNFSF13B, TNFSF8, TNIP2, TNKS, TOE1, TOMM6, TOP2A, TP53I3, TPI1, TPM3, TPP1, TPRG1, TRA, TRA2A, TRADD, TRAF3IP3, TRAK1, TRAT1, TRD, TREM1, TREM2, TRIAP1, TRIB3, TRIM14, TRIM25, TRPM2, TRPS1, TRPV2, TSEN54, TSHZ2, TSPAN1, TSPAN14, TSPAN15, TSPAN33, TSPAN4, TTC17, TTC7A, TTYH3, TXNDC5, TYMP, TYMS, TYROBP, UAP1L1, UBASH3B, UBE2C, UBE2E1, UBE2L6, UBE2V1, UBL3, UBN1, UBN2, UCP2, UGCG, UGGT1, UHMK1, UNC93B1, UPP1, UQCR10, USF2, UXT, VAC14, VAMP5, VAMP8, VANGL2, VAT1, VAV1, VAV3, VCAM1, VEGFA, VMO1, VMP1, VNN1, VPS37A, VPS8, VSIG10, VSIG4, VWF, WARS1, WAS, WASHC2C, WDFY4, WDR81, XPNPEP2, YWHAH, YY1AP1, ZC3H11A, ZC3H12A, ZC3H12D, ZC3HAV1, ZEB2, ZFYVE16, ZFYVE19, ZFYVE26, ZMYND15, ZNF101, ZNF267, ZNF385A, ZNF462, ZNF521, ZNF609, ZNF671, ZNF710, ZNF792, ZNRF1, ZWINT
Column: 13148_2021_1152_MOESM7_ESM.xlsx-Additional_file_7-Unnamed_2
Caption: SYM plaques showed two-times more hypomethylated DNA sites than the hypermethylated ones (60,251 vs. 30,11**7**)  Additional file 7. Genes list of hypomethylated in SYM vs. ASYM plaques and upregulated in rupture vs. stable (GSE41571) and early vs. advanced (GSE28829) plaques

Genes (104): ABHD6, ADPGK, AGTRAP, AKR1A1, AKR1B1, ALDH3B1, AP2S1, ARF3, ARHGAP27, ARHGAP45, ARL4C, ATP6V1B2, B3GNT7, BCL2L11, BLOC1S1, C5AR1, CASP4, CCL15, CCL2, CD53, CD59, CFB, CNDP2, COTL1, CSF1R, CTNND1, CTSA, CTSD, CYP27A1, ETHE1, FAM13A, FCGRT, FES, GALE, GBA1, GGT1, GMIP, GNPDA1, GPR137B, HLA-DOA, HMOX1, HSD3B7, IFNAR2, IKZF1, IQGAP3, JPT1, KCNAB2, KCND3, KCNQ1, LEP, LGMN, LHFPL2, LRP1, LRRC8C, LYST, MACROH2A1, MAN1C1, MITF, MTSS1, MVP, MYO1F, MYO7A, NEK6, NR1H3, NUP62, OPN3, PAFAH1B3, PIWIL2, PLA2G7, PLAUR, PLD1, PLD3, PLEKHO2, PLTP, PRR5L, PTPRE, QPRT, RBM47, REEP4, RILP, RNF13, RNF135, RPH3AL, RUFY1, S100A11, SECTM1, SH3BP2, SIGLEC1, SIGLEC7, SLC31A2, SLC38A7, SLC43A3, SLC6A6, SLCO2B1, SNX9, SQSTM1, SYT15, TET3, TIMP2, TMBIM6, TMCC1, TNFSF13, TPRG1, ZNF710
Column: 13148_2021_1152_MOESM7_ESM.xlsx-Additional_file_7-Unnamed_3

Paper: PMC8379831
